Source: Rummagene, which extracts columns of genes from supplementary tables. Genes are given as human symbols even where the study used another organism, and not in the table's order.

Genes (13): PINK1, FBXO7, VPS35, ATP6AP2, EIF4G1, SYNJ1, SNCA, ATP13A2, LRRK2, DNAJC6, PARK7, PLA2G6, DNAJC13
Column: gm566.nxml--Gene
Caption: An association between PD and MAPT and the surrounding 17q**2**  Mendelian mutations in familial parkinsonismDominantly inherited, late onset parkinsonism with Lewy pathologySNCALRRK2VPS35EIF4G1DNAJC13Recessively inherited, early-onset or X-linked atypical parkinsonismPARK2 (Parkin)PINK1DJ-1DNAJC6ATP13A2FBXO7PLA2G6ATP6AP2SYNJ1

Paper: PMC4085542
